Paper: PMC8482964
Source: Rummagene, which extracts columns of genes from supplementary tables. Genes are given as human symbols even where the study used another organism, and not in the table's order.

Column: ieab067.nxml--Gene
Caption: body parts, all programs, except for BestKeeper, identified RPL32 as the most stable gene (**Table 2**)  Stability of reference gene expression under biotic conditionsRPL32RPL13aTBPSDHAELFRPS13GAPDHRPS20ACTINTUBULIN
Genes (7): GAPDH, SDHA, RPL32, RPS13, RPS20, SPTBN1, TBP
